Paper: PMC7401772
Source: Rummagene, which extracts columns of genes from supplementary tables. Genes are given as human symbols even where the study used another organism, and not in the table's order.

Column: iovs-61-3-8.nxml--Primers
Caption: the miRNA reverse transcription kit (TaqMan). Specific primers were designed for the qPCR analysis (**Table**)  Primers Used for mRNA AnalysisIL-1IL-5IL-6IL-8IL-13IL-33ST2TSLPSTAT3OX40OX40LCD11C
Genes (8): IL13, STAT3, TNFRSF4, TSLP, IL6, IL5, IL1B, ITGAX
